Paper: PMC10086423
Gene lists read by software from the paper's tables and supplementary files (Rummagene). Names were converted to human gene symbols, whatever the organism studied; row order is not kept.

Column: Table_1.xlsx-Hoja_1_-_mir2gene-Target
Caption: that selected miRNA candidates may negatively regulate HLA class II in RA monocytes. In **Supplementary Table S3**  The list of particular miRNAs (miRNA-19b-3p, miRNA-29c-3p, miRNA-374a-5p, miRNA-503-5p, miRNA-589-3q, miRNA-3614-5p) and the genes that have been dysregulated in RA and SSc  Click here for additional data file
Genes (1211): SLC25A12 CA8 SIAH2 NCBP2 HECW2 TRIM35 RNF216 FBXL18 PHAF1 WDR1 SHOC2 H4C15 PDE12 ZNF99 CA13 NFAT5 PDE4D RRAGD UBR3 ENPP4 ETNK1 SEL1L3 ZNF383 TAGAP TMEM9B MAP3K9 SYP HNRNPUL1 SLC16A1 DDX3Y NPM3 CCDC120 LMAN2 ABHD5 RELCH ZNF562 PNRC1 AMMECR1L CCNF SLC38A1 SZRD1 DSN1 H4C14 ENTPD5 BCL2L12 TXLNG VPS37B STEAP2 FKBP15 ADD2 RNF44 C5orf24 TACC1 BTG1 PRKAA1 TMEM106B KLHL3 ADRM1 TRMT112 TSC22D3 RAPH1 PPWD1 SCD CREB3L2 KCTD20 ZCCHC9 LIN9 MAPK1 WIPI2 ANGEL2 ATG16L1 ZBTB4 PELI1 RAB3IP WDR20 VOPP1 SON YTHDF1 CHD9 MCM7 WDR33 ATF2 CLTC RS1 CREBRF NF1 DEGS1 NAPB DMTF1 PIWIL4 YY1 TGFBR2 ZNF629 TRIM33 TOR2A PALLD TMEM64 PAICS NR3C1 SNTB2 KPNA6 ALG1 PRR14L MEF2A CDK12 EOGT UBE2A STX16 NRBP1 KLHL9 USP34 CAMTA1 SLC38A2 CEMIP2 CDCA4 SETD5 OTUD1 ZBTB18 ITGA2 SPRED1 TMT1A GIGYF1 RBM38 DDX3X RAB8B WWTR1 NFIA CCDC80 SESN3 CCND2 KLHL15 SESTD1 DDX55 KIAA1671 ESYT1 FOXP1 SDHD COL1A1 ZNF566 STAT5B PRRG4 SNX5 PDZD11 SLC44A1 ENPP5 FYCO1 MRPS16 LRWD1 MOSMO PTP4A1 BMPR2 PPP1R11 CASZ1 TRIM37 CD40 ATP5MG MPRIP VEGFA XKR4 GPR27 TNFRSF1B EP300 SPTY2D1 EPC1 WDFY2 QKI HARS1 ARL6IP1 SOCS5 RAB34 RIMOC1 LURAP1L USP48 HDAC4 TMEM100 PPP6R1 TNFRSF11A PHACTR2 PIGW SLC35D4 KLHL21 SATB1 IER3IP1 HABP4 MLX SLC35D1 FMR1 MTF2 ATAD5 CASK ZNF772 C2orf42 PPP2R5C KICS2 LARP1 CALM1 RHEBL1 DCAF7 BMP3 VAMP1 UBFD1 ZNF217 EPDR1 PRSS21 AFMID UBE3A ARHGEF26 ST3GAL5 CNKSR3 PABPC4L CHERP BRWD1 FGF2 GRK4 PALS1 ARHGEF19 MAP3K8 DGKH SEC61A1 ROR1 WNT5A CDK17 FBXO10 ACYP1 CCNG2 RNF111 SEMA6B ESRRB HNRNPU BHLHE40 RPS4Y1 DNMT1 NUS1 HPRT1 MTX3 SECISBP2L TOM1L2 RGL1 RAPGEF6 TRAF6 ACTN4 SPART SELENOI SYNGR2 HHIP SYBU CEP55 RPL38 ARRDC3 DHFR WDR26 PIK3R1 HEG1 BEND3 TPRG1L DEPDC1 G3BP2 NT5DC3 SOCS3 LANCL1 VPS4B EIF4E2 EXT1 HNRNPA1 KIF13A SGK1 TXNDC5 TBC1D25 FNDC3A CD300LB RACGAP1 SLC25A24 SGTB EIF4H FARSA EPOR HMGCS1 EIF4A2 YRDC HNRNPF MAVS EEIG1 AHSA1 VGLL2 PFN2 CCNE1 TP53INP1 SLC7A11 SLC27A1 TOMM20 REL TMEM138 GMEB2 TMOD3 PGK1 GNL3 MTPN KLRC3 ZER1 NDEL1 RORA ATG2B DUT RAP2C BCL2 CLOCK H3C2 MYCN HNRNPA1L2 ACSL1 GK5 FRMD6 CD2AP CFL2 FBXO8 MLEC CLIC4 TRPS1 RAF1 SOCS1 RAB2B HNRNPK RAC1 RBBP8 ATPAF1 MTCL2 DCBLD2 C6orf132 SEC16A DGCR6L CASQ1 LZIC FBXW7 WBP1L GFPT1 SREK1 ATP6V1G1 MIGA1 PALM2AKAP2 MRGBP PRDM4 ACVR1 KPNA3 GNL3L BTBD10 STK38 RTN4 TNFAIP3 ZNF618 IKZF1 HOXA11 GCM1 REM1 SHCBP1 SALL1 ADGRL2 ANKRD13C NSD1 SMOC1 SBF1 MRTFB ARHGAP6 COX10 GINS1 CHEK2 WDR45B PAPOLG CNTNAP5 CNOT7 DPY19L1 RFK CDKN1A NAPG SMAD4 DNAJA2 NKAPD1 DYNC1LI2 NCOA6 ABCA2 BTBD7 CLVS2 PLXNC1 PTPRB KAT2A PTAR1 UBE2G2 STK4 NCOA3 NFATC2IP ODF2L ZNF417 GIMAP4 ACTB ARID2 TNPO1 TTC8 GABRG2 ARAP2 USP53 MCC WEE1 LBR RAB5B PAFAH1B2 BTF3L4 ZNF680 USP31 CAB39 POLR1B CMTM4 POM121C SP1 ACSL4 RRAS2 ZNF260 CERCAM RBSN MTMR6 FOXK1 DDHD2 FANCF OCRL TNFRSF10B RPF2 CDC37L1 SDE2 MAPRE3 PHKA1 SOX4 RPS5 LONRF1 GRSF1 KDM6B DBN1 CRK NACC2 ALKBH6 ASCC1 CEBPB OSCAR BRWD3 MBNL2 MCM8 MYBPC1 NR2C2 LDHA TET3 AGO3 BAMBI TMEM117 TNFSF9 CAPRIN2 PTCD2 LNPK PGAM1 MACIR TMPRSS5 SLC48A1 CEP350 ZNF711 OTUD4 MED28 PTPRG PPP2R5E PHF13 FN3KRP ADD3 BCL2L11 YTHDC1 PTBP1 FGFR1 TMEM245 TTC9C AGO1 PTBP2 TBC1D13 ZMYM2 VPS37A RBM25 WBP4 MREG TFEC ELOVL4 THOP1 CUL5 RIPOR2 ACSM2B HSPE1-MOB4 KLF10 MFF PLAG1 SF3B3 TLCD5 WIF1 DERL1 XKR9 ZCCHC2 STOX2 SVIP EPS15 PLEKHA1 ATG5 SPTSSA DLGAP3 SLC37A1 MMGT1 NFE2L2 CTR9 RPL15 HLA-DRB5 MICAL2 TMEM101 CBX7 NUP54 PLEKHG5 ZDHHC7 RBM20 BCL7B CCSER2 RASSF2 TRMT9B TES ZBTB34 PHLDA3 DNAJC10 KIF3A MOSPD2 MAP4K2 PSG4 LTN1 NDUFB2 YME1L1 PPARA BCL7A MOB4 NUP50 ALAD MAPK7 ABHD14B GPAM CHEK1 FZD5 PARD6B SNRPA1 ZNF567 SCAF4 ZFHX4 SAMD1 PTGS2 ZNF691 CENPK EFR3A WASL PITX1 ELL2 SLC33A1 ARFGEF1 ACSM2A ORC4 RAB32 MYB RPL24 ARC PARP15 CREB1 AHDC1 CIT MFAP5 MRPS23 ATXN1 PTPRD FOXQ1 UHMK1 ZFYVE26 PANK3 HDGF SKI DECR1 TP53 RPAP2 FKBP1A PMEPA1 RALGDS ATP13A3 FBLIM1 SCAMP4 ANKRD10 RAB1A TLL1 SRSF7 TOP1 NUTF2 REEP3 ODF4 HHEX GLP2R RNASE1 GNPTAB CBY1 BTN2A2 USP37 KAT2B AFF1 DLC1 ANLN SERINC3 ACTR3B SPC25 MOB1B PTEN ARPP19 MAPK14 ESR1 TLR2 KLHDC2 WNT7B TENT5A ZDHHC18 CNNM2 ANKRD12 CCAR2 CASP3 IVD GFOD1 RASA1 GSKIP DCC FAM229B RIF1 USP22 LDLR PSAP ZFYVE9 PTPN4 ASH1L FXN HYCC1 CEP43 PSAT1 SLC25A27 CAMSAP2 ZNF384 ALG2 CTDSPL SLC4A7 XYLT2 PFN1 HSBP1 SNAPIN HCFC2 VAMP3 ZDHHC5 PXYLP1 USP8 CPPED1 UBL3 HOXC8 NOB1 TMBIM6 TRIM2 RC3H1 GALNT7 FYRD1 IKZF2 GADD45A NFIB CGAS BOLA3 ZIC5 KHDC4 DUSP8 GPATCH8 OTUD7B PDE4B RAB40C SLAIN1 EIF2S3 SACK1D STXBP2 HIPK1 GATAD2B MXD1 SERBP1 CYP4F11 RDH11 AFTPH BACE1 TBC1D4 SETD1B RLIM SRPRA PPM1A IDNK RBMXL1 SSX2IP TSC22D2 PLEKHA2 ACBD5 CNOT4 CYP19A1 SKIL SIRPB2 UBN2 PATL1 MAP3K7 GSE1 PPP1R15B CYBRD1 GTF2F1 MIDEAS ZBTB44 C11orf96 HMGB2 DCAF10 CTDSPL2 TPGS2 KANK1 SNRNP27 RASSF1 TUT1 AGL NRBF2 PCNX1 AKT3 PKNOX1 CCDC137 MLLT10 DIP2A TLK1 EXOC7 TNFRSF12A VAC14 JAGN1 ABHD18 ZNF443 PRUNE2 IGF1R ERCC4 CXCL5 ZFP37 GPR137B HOXA5 HECTD1 LPGAT1 CUL3 KATNAL1 RNF11 SIVA1 MPHOSPH9 RANBP6 SPNS1 PDE4A TAOK1 PSMD9 PRDM1 CCNT2 SLC30A7 VPS26C STX6 ANKFY1 ZMYND11 IKBKB SCOC ARHGEF28 IFITM1 RPL23 SPATA2 SEL1L DHX40 YOD1 GAK THBS1 CENPN SMAD2 B4GALT1 ADSS2 ZNRF2 MATCAP1 MBNL3 MB21D2 ZNF521 HAAO MIB1 TFB1M TCF4 MDN1 L1CAM DCAF8 ATM RAP1B FAS ZNF721 CCNA2 COQ10B STX12 KLHL11 ADIPOR2 DNAH17 GSG1 PTMA EFNB2 PPP6R2 MAP3K14 DLG5 CDC14A BAHD1 B4GALT5 MBD3 B3GALNT2 ZMAT3 CCND3 CAMSAP1 MIER1 CEP170 HSPA8 FANCA HOMER1 SNRPB2 XIAP ACVR2B LSM4 SMCR8 SMAD7 SOCS6 SUZ12 WBP2 CHAC1 NUFIP2 BRD9 PDRG1 KCTD15 S1PR2 RAB14 PNPLA6 CCNL1 ZCCHC14 DDX6 DCUN1D3 EHD1 RAB18 GNAT1 AVPR1A HIPK3 LMLN SAMD8 MACF1 ANKRD50 PCDH10 EVI5L PURG FBXO48 CCNT1 AGPAT5 MRPL18 TGIF1 WNK3 RPS6KA3 TPR WAC ST13 ATF6 ARL8A LRIG3 GNPDA2 ATP6V1C1 ANKIB1 SMAD5 FAT3 PRKX RAB21 SBF2 KMT5B E2F3 CTSA NHLRC3 ARID4B RAP1A E2F8 CACUL1 ACTR2 TMEM45A NR6A1 RECK SLC46A1 SFT2D2 SOCS4 PLEKHF2 RNF167 GABARAPL2 CCNE2 CBX5 TMTC1 ZNF507 L2HGDH POLR3G KIF5B AZIN1 SLMAP RNASEL PRDX3 MEF2D MTMR3 TRAPPC10 FRS2 SFTPA1 DAAM2 ZBTB47 RCC1L MYO5A SLC9A1 PLAU ZNRF3 ZNF134 NICN1 MALT1 RPA2 DSEL MFSD6 KCNJ2 SWT1 SLC6A8 BACH2 HADHB RNF149 ZNF526 MID1IP1 CC2D1A ZNF704 ZFAND5 ABCG2 NBPF11 CENPQ BZW1 ZBTB7A SLC9A4 RAI1 MAP2K3 UST ZNF138 UGT2B4 MCRIP2 CUZD1 ELMOD2 PBLD ATMIN CSNK1G1 RAPGEF2 FBXO28 UBE2D3 LHFPL2 PRKCD KYAT3 CNOT6 SGSM3 GFRA1 CPEB4 RBM26 ARHGAP12 MBD4 ATXN7 ARPIN DNMT3A AP2B1 FGF8 TGFB1 ZNF644 TENT2 RHOB LAMP3 WNT10A TSN CYP26B1 TENT5C NUAK2 SMG1 POGZ SEC23B NUCKS1 SIK3 ATG14 CREBL2 TRAK2 KLF13 TFAP2A ABCF1 PRKAR2A TNRC6A LRP8 SBNO1 PIGS ZNF800 UBE4A GDNF RASSF5 PRKACB MYBL2 MAP7 PIK3R3 ZNF449 MIGA2 ZBED3 SEMA4C PRICKLE2 LCLAT1 ZNF107 ATXN7L1 GIT2 ZBTB7B MSMO1 PMAIP1 MED12L EGLN3 TNRC6B NNT CCDC83 LIN7C DFFB NLN TMEM167A TAF4 PI4K2B RAPGEF4 ARHGAP1 EPN2 COPA GET3 KMT2A JMJD1C TMEM107 DBT LIX1L SEC24A SH3KBP1 KITLG TGOLN2 SRCIN1 CDK19 DEF8 MYLIP CCND1 ITPR1 SOX6 MRPL32 CD164 NCKAP5 DCAF17 CBX4 AP3S2 ZNF620 GPR158 ESD APOL6 ZNF681 DDX52 BTBD3 CBX2 NRP2 TRPC3 TRAK1 PTER NDUFS5 EMC7 USP13 BCL3 ZNF367 LUZP2 WNT4 PNRC2 STAU1 GREM2 CDC42SE2 ARHGAP11A JAZF1 MECP2 ZNF282 HBP1 CGN DENND6A CANX TFDP1 ZNF423 NIPA1 NPLOC4 PIK3R4 ANK3 GMFB WNK1 KLHL20 ATP6V0E1 TRIM59 BLCAP SMYD2 ANKRD52 CAPZA2 TNPO2 MTUS1 CD46 MRPL17 CLIP1 GRB10 DNMT3B ZNF544 INO80 YEATS4 RPL18A DLST DPP8 ABHD17C SLC9A6 DAD1 ZNF622 EREG SIM1 RGS1 ZSWIM6 SERPINA4 CTSD FZD6 FAM135A KCTD10 EIF3L KCNC4 FOXC1 PGM2L1 NACC1 SEC63 ZNF148 PKM CERK LAMTOR3 PRKN MTMR12 KIF23 ZNF154 H4C2 MBOAT7 TRUB1 RAN NDRG1 CYP2U1 MTHFD1 MT1E MBNL1 GPRIN2 FXR1 SHISA9 HORMAD2 POLI GSK3B PITPNC1 DMXL2 XKR7 SMARCA2 LIN28B PLEKHA3 IPPK PITX2 TNKS MIS18A RNF41 DCP2 HSPA13 MRPL19 RAB5C N4BP1 NPTN DICER1 JARID2 PHLDA1 C1orf21 C8orf33 SLC12A7 CSNK2A1 ARMC8 DYNLL2 MRPL10 ARPIN-AP3S2 SLC2A3 RALGAPB ETV3 IMPDH1 RCOR1 SLC10A3 SIX4 CPD DCTN5 XTBD1 RNF145 TNIP1 ATP5MC3 PPTC7 SEPHS2 HEXIM1 KLHL42 HIC1 ANGPTL3 NDFIP1 MIER3 DCLRE1A MAP3K1 MTRR CDC25A RAB1B MYLK PISD SNX17 ATP6V1B2 HIF1AN ELOVL5 BTN3A3 NR3C2
